Source: Rummagene, which extracts columns of genes from supplementary tables. Genes are given as human symbols even where the study used another organism, and not in the table's order.

Genes (5): EXOSC10 EXOSC2 EXOSC6 EXOSC8 EXOSC9
Column: 12905_2023_Article_2820.nxml--Participant_p_No
Caption: A total of **1**  Social and demographic features of participantsp1P2p3p4p5p6p7p8p9p10p11

Paper: PMC10702085
